Paper: PMC12721790
Source: Rummagene, which extracts columns of genes from supplementary tables. Genes are given as human symbols even where the study used another organism, and not in the table's order.

Column: cm9-138-3351.nxml-Table_1-Ferroptosis-related_mechanisms
Genes (39): ARID3A, ASPH, ATF3, ATF4, CCT3, CDK1, CPT1B, CUL3, DDR1, DGAT1, DHODH, DPP9, DUSP4, FBXW7, FTO, GSTA1, HTRA1, IL6, KLF5, LCN2, LIFR, LMTK1, LOXL3, MAFF, MTTP, NCOA6, NFS1, ORC1, PCK2, PYCR1, RFNG, SPTBN2, STIM1, STX1A, TRIM21, UBR5, USP20, USP22, WBP1

Column: cm9-138-3351.nxml-Table_1-Target
Genes (14): AIM2, AKR1C1, COMMD10, EREG, GC, HMGA2, HYCC1, IFI16, KIF20A, PC, SPHK1, STAT3, STC2, TCF4
